Paper: PMC8131851
Source: Rummagene, which extracts columns of genes from supplementary tables. Genes are given as human symbols even where the study used another organism, and not in the table's order.

Column: fmicb-12-614229.nxml--RNA_target
Caption: the template cDNA for qPCR. A qPCR was carried out with the primers in **Table 1**  Primers used in qPCRGAPDHIL-2IL-4IL-10IL-17IFN-γTGF-βTNFSF15
Genes (6): TNFSF15, GAPDH, IL2, IL4, IL17A, IL10
